Paper: PMC9814967
Source: Rummagene, which extracts columns of genes from supplementary tables. Genes are given as human symbols even where the study used another organism, and not in the table's order.

Column: Table_1.doc-0-Gene; Table_1.doc-1-Gene
Caption: to maintain 433 STAD cases (21) (Table 1). 24 m6A regulators were identified (22) (**Table S1**)  Click here for additional data file
Genes (23): METTL16, IGFBP2, METTL14, IGFBP3, RBM15, YTHDF2, HNRNPA2B1, METTL3, LRPPRC, WTAP, RBMX, VIRMA, ZC3H13, FMR1, FTO, YTHDF3, YTHDC2, YTHDF1, HNRNPC, YTHDC1, ALKBH5, IGFBP1, RBM15B

Column: Table_1.doc-3-from
Caption: to maintain 433 STAD cases (21) (Table 1). 24 m6A regulators were identified (22) (**Table S1**)  Click here for additional data file
Genes (18): YTHDF2, FMR1, FTO, RBMX, ALKBH5, VIRMA, HNRNPC, METTL16, LRPPRC, YTHDF1, YTHDC2, WTAP, YTHDC1, ZC3H13, HNRNPA2B1, METTL3, YTHDF3, RBM15

Column: Table_1.doc-3-to
Caption: to maintain 433 STAD cases (21) (Table 1). 24 m6A regulators were identified (22) (**Table S1**)  Click here for additional data file
Genes (21): VIRMA, YTHDF2, YTHDF1, ALKBH5, YTHDC2, IGFBP1, IGFBP2, METTL16, HNRNPA2B1, FMR1, YTHDC1, WTAP, METTL3, RBM15B, ZC3H13, RBM15, LRPPRC, IGFBP3, HNRNPC, RBMX, YTHDF3

Column: Table_1.doc-4-id; Table_1.doc-5-id
Caption: to maintain 433 STAD cases (21) (Table 1). 24 m6A regulators were identified (22) (**Table S1**)  Click here for additional data file
Genes (22): METTL16, YTHDF1, ALKBH5, IGFBP2, LRPPRC, RBM15B, IGFBP3, ZC3H13, RBMX, YTHDF3, HNRNPC, YTHDF2, WTAP, HNRNPA2B1, YTHDC2, VIRMA, FTO, METTL3, YTHDC1, RBM15, IGFBP1, FMR1
